Paper: PMC8498213
Gene lists read by software from the paper's tables and supplementary files (Rummagene). Names were converted to human gene symbols, whatever the organism studied; row order is not kept.

Column: Table_2.docx-0-Gene
Caption: Click here for additional data file
Genes (16): EPAS1 CFH ALMS1 SUGCT CLCNKA SDC3 KIF1B PKHD1 NOTCH2 AGT LEPR SLC12A1 CLCNKB DZIP1L CYP3A5 EGLN1

Column: Table_2.docx-1-ALMS1
Caption: Click here for additional data file
Genes (12): COL4A3 CUL3 COL4A4 CPOX GHRL ADD1 DZIP1L FN1 CEP19 GBE1 CASR PDE11A

Column: Table_2.docx-2-MTTP
Caption: Click here for additional data file
Genes (16): MET MEN1 PKHD1 KCNJ5 PPARGC1B CACNA1H SERPINA6 PLIN1 ADRB2 NOS3 UCP1 WNK1 SLC12A1 SIM1 NR3C2 ERCC6

Column: Table_2.docx-3-CACNA1H
Caption: Click here for additional data file
Genes (10): ABCC6 WNK1 HSD17B1 PKD1 ATRX SLC12A3 NOS2 PDE11A SLC37A4 ALMS1
